Source: Rummagene, which extracts columns of genes from supplementary tables. Genes are given as human symbols even where the study used another organism, and not in the table's order.

Genes (29): ACTB, ARID1A, ARID1B, ASXL1, ASXL2, ATF7IP, ATRX, BCOR, BCORL1, BRAF, BRCA2, CBFB, CBL, CCND1, CCND2, CCND3, CDKN2A, CEBPA, CHD4, CREBBP, CSF3R, CTCF, DHX15, DNM2, DNMT3A, EP300, ERG, ETV6, EZH2
Column: 41588_2023_1640_MOESM4_ESM.xlsx-Supplementary_Table_5-Supplementary_Table_5_Candidate_genes_n_87_for_somatic_mutation_calls_RNAindels_and_Bambino_from_RNA_sequence_BAM_files

Genes (29): FBXW7, FLT3, GATA1, GATA2, GATA3, GIGYF2, HNRNPK, IDH1, IDH2, IKZF1, IL7R, JAK1, JAK2, JAK3, KDM6A, KIT, KMT2C, KMT2D, KRAS, LZTR1, MGA, MPL, MYC, MYCN, NCOR1, NF1, NOTCH1, NPM1, NRAS
Column: 41588_2023_1640_MOESM4_ESM.xlsx-Supplementary_Table_5-Unnamed_1

Genes (29): NSD2, NT5C2, PDS5B, PHF6, PIK3R1, PTPN11, RAD21, RB1, RIT1, RRAS, RRAS2, RUNX1, SETBP1, SETD2, SF3B1, SMC1A, SMC3, SRSF2, STAG2, STAT5B, SUZ12, TET2, TP53, U2AF1, UBTF, USP9X, WT1, ZBTB7A, ZFP36L2
Column: 41588_2023_1640_MOESM4_ESM.xlsx-Supplementary_Table_5-Unnamed_2

Genes (108): ABL1, AFDN, AFF1, ANGPT1, ARHGAP18, ARID1B, ATP8B4, BCL11B, BCR, BMP2K, CBFA2T3, CBFB, CDK6, CELF1, CREBBP, DDX3X, DEK, DNAJC1, ELL, EP300, ERG, ETV6, EWSR1, FEV, FLI1, FUS, GATA1, GATA2, GATC, GLIS2, GLIS3, HNRNPH1, HNRNPH3, HOOK3, HOXA10, HOXA11, HOXA13, HOXA7, HSPA8, IKZF1, INO80D, IQGAP2, ISYNA1, KAT5, KAT6A, KDM5A, KMT2A, LAMA2, LHFPL3, LZTS2, MAP2K2, MECOM, MED12, MLLT1, MLLT10, MLLT3, MLLT6, MN1, MNX1, MRTFA, MYB, MYH11, NAPA, NCBP2AS2, NCOA2, NF1, NIPBL, NPM1, NSD1, NUP188, NUP214, NUP98, P2RY8, PHF21A, PICALM, PLEK, PML, RAD51B, RAF1, RARA, RB1, RBM15, RCOR1, RPF2, RPN1, RUNX1, RUNX1T1, RUVBL1, SCAMP1, SET, SFPQ, SH3KBP1, SLC7A5, SOS2, STAG2, TBL1XR1, TCF7L2, TEC, UBE4A, UQCC6, USP42, VPS13B, VPS41, VTI1A, ZBTB16, ZEB2, ZMYND8, ZNF384
Column: 41588_2023_1640_MOESM4_ESM.xlsx-Supplementary_Table_6-Unnamed_2

Genes (130): ABL1, AFDN, AFF1, AGO1, ANGPT1, AP3B1, ARHGAP18, ARID1B, BCL11A, BCL11B, BCOR, BRWD3, BZW2, CBFA2T2, CBFA2T3, CBFB, CCDC28A, CCND2, CD164, CDK6, CORO1A, COX6A1, CREBBP, DDX3X, DEK, DNAJC1, ELF5, ELL, ELMO1, EP300, EPS15, ERG, ETV6, EVX1, EWSR1, FEV, FLI1, FNDC3A, FUS, GATA1, GATA2, GLIS2, GLIS3, GTF3C6, HAUS1, HMGB3, HNRNPH1, HOOK3, HOXA11, HOXA13, HOXA7, HOXA9, HOXB7, HOXB8, HOXB9, HOXD10, HOXD13, IMMP2L, INO80D, IQGAP2, JAML, KAT6A, KAZN, KDM5A, KMT2A, LAMA2, LHFPL3, LRP6, MANEA, MECOM, MLF1, MLLT1, MLLT10, MLLT11, MLLT3, MLLT6, MNX1, MPZL2, MRTFA, MYH11, NCBP3, NCOA2, NEBL, NIPBL, NPM1, NSD1, NUP214, NUP98, PHF23, PHYHD1, PICALM, PML, PPP2R3A, PPP6R3, PRSS36, RAD51B, RAP1GDS1, RARA, RARB, RBM15, RELA, RHOT1, RUNX1, RUNX1T1, RUVBL1, SARNP, SDK1, SEPTIN6, SET, SH3KBP1, SKAP2, SLC25A18, SLC7A5, SMARCA2, STAG2, STK38L, TCF7L2, TECPR2, TMEM40, UBE4A, USP2, USP42, VPS13B, VTI1A, ZDHHC14, ZEB2, ZFP36L2, ZFX, ZMYND8, ZNF384
Column: 41588_2023_1640_MOESM4_ESM.xlsx-Supplementary_Table_6-Unnamed_7

Genes (123): ACIN1, ADAMTS7, ARID1A, ARID1B, ARID2, ASXL1, ASXL2, ATF7IP, ATRX, BCOR, BCORL1, BRAF, BRCA2, CBFB, CBL, CCND1, CCND2, CCND3, CDKN1B, CDKN1C, CEBPA, CHD4, CHEK2, CIC, CNOT3, CREBBP, CSF1R, CSF3R, CTCF, DDX3X, DDX41, DHX15, DNM2, DNMT3A, EED, EP300, ETV6, EZH2, FBXW7, FLCN, FLT3, GATA1, GATA2, GIGYF2, GNB1, H3-3A, HDAC7, HDAC9, HNRNPK, HRAS, IDH1, IDH2, IKZF1, IL7R, JAK1, JAK2, JAK3, KDM6A, KIT, KLF4, KMT2C, KMT2D, KRAS, LZTR1, MGA, MLLT1, MPL, MUTYH, MYC, MYCN, NCOR1, NF1, NONO, NOTCH1, NPM1, NRAS, NSD2, PHF6, PHIP, PIK3CA, PIK3R1, POLD1, PTPN11, RAD21, RB1, RBM10, RIT1, RUNX1, SAMD9L, SCN9A, SETBP1, SETD2, SF3B1, SH2B3, SMARCA4, SMARCB1, SMC1A, SMC3, SOS1, SPI1, SPOP, SRCAP, SRSF2, STAG2, STAT5B, SUZ12, TCF3, TEP1, TET2, TP53, TRAF7, TRRAP, TSC1, U2AF1, U2AF2, UBA2, USP9X, WNK1, WT1, ZBTB7A, ZFP36L2, ZNF687, ZRSR2
Column: 41588_2023_1640_MOESM4_ESM.xlsx-Supplementary_Table_7-Unnamed_4

Genes (15): BCOR, BRAF, CBL, CEBPA, CSF1R, EP300, FLT3, GATA1, GATA2, IL7R, KMT2A, MYC, NCOR1, RUNX1, UBTF
Column: 41588_2023_1640_MOESM4_ESM.xlsx-Supplementary_Table_8-Unnamed_2; 41588_2023_1640_MOESM4_ESM.xlsx-Supplementary_Table_8-Unnamed_7

Genes (356): ABCB10, ACBD3, ACTA1, ACTN2, ADIPOR1, ADORA1, ADSS2, AGT, AHCTF1, AIDA, AKT3, ANGEL2, ARF1, ARID4B, ARL8A, ARV1, ATF3, ATP2B4, AVPR1B, B3GALNT2, BATF3, BPNT1, BROX, BTG2, C1orf115, C1orf116, C1orf198, C1orf35, C1orf74, C4BPA, C4BPB, CACNA1S, CAMK1G, CAMSAP2, CAPN2, CAPN8, CAPN9, CATSPERE, CCDC185, CCSAP, CD34, CD46, CD55, CDC42BPA, CDK18, CENPF, CEP170, CHI3L1, CHIT1, CHML, CHRM3, CNIH3, CNIH4, CNST, CNTN2, COA6, COG2, COQ8A, COX20, CR1, CR1L, CR2, CSRP1, CTSE, CYB5R1, DDX59, DEGS1, DESI2, DISC1, DISP1, DNAH14, DRC8, DSTYK, DTL, DUSP10, DYRK3, EDARADD, EGLN1, EIF2D, ELF3, ELK4, ENAH, EPHX1, EPRS1, ERO1B, ESRRG, ETNK2, EXO1, EXOC8, FAM177B, FAM89A, FBXO28, FCAMR, FCMR, FH, FLVCR1, FMN2, FMOD, FSAF1, G0S2, GALNT2, GARIN4, GCSAML, GGPS1, GJC2, GNG4, GNPAT, GOLT1A, GPATCH2, GPR137B, GPR25, GPR37L1, GREM2, GUK1, H2AC25, H2BC26, H3-3A, H3-4, HEATR1, HHAT, HHIPL2, HLX, HNRNPU, HSD11B1, IARS2, IBA57, IGFN1, IKBKE, IL10, IL19, IL20, IL24, INAVA, INTS7, IPO9, IRF2BP2, IRF6, ITPKB, JMJD4, KCNH1, KCNK1, KCNK2, KCTD3, KDM5B, KIF14, KIF21B, KIF26B, KISS1, KLHDC8A, KLHL12, KMO, LAD1, LAMB3, LAX1, LBR, LEFTY1, LEFTY2, LEMD1, LGALS8, LGR6, LIN9, LMOD1, LPGAT1, LRRN2, LYPLAL1, LYST, MAP10, MAP1LC3C, MAPKAPK2, MARK1, MDM4, MIA3, MIXL1, MRPL55, MTARC1, MTARC2, MTR, MYBPH, MYOG, NAV1, NEK2, NENF, NFASC, NID1, NLRP3, NR5A2, NSL1, NTPCR, NUAK2, NUCKS1, NUP133, NVL, OBSCN, OPN3, OPTC, OR11L1, OR13G1, OR14A16, OR14C36, OR14I1, OR1C1, OR2AK2, OR2B11, OR2C3, OR2G2, OR2G3, OR2G6, OR2L13, OR2L2, OR2L3, OR2L8, OR2M2, OR2M3, OR2M4, OR2M5, OR2M7, OR2T1, OR2T10, OR2T11, OR2T12, OR2T2, OR2T27, OR2T29, OR2T3, OR2T33, OR2T34, OR2T35, OR2T4, OR2T5, OR2T6, OR2T8, OR2W3, OR6F1, PACC1, PARP1, PCNX2, PFKFB2, PGBD2, PGBD5, PHLDA3, PIGR, PIK3C2B, PKP1, PLD5, PLEKHA6, PLXNA2, PM20D1, PPFIA4, PPP1R12B, PPP1R15B, PPP2R5A, PRELP, PROX1, PRSS38, PSEN2, PTPN14, PTPN7, PYCR2, RAB29, RAB3GAP2, RAB4A, RABIF, RASSF5, RBBP5, RBM34, RCOR3, RD3, REN, RGS7, RHEX, RHOU, RNF187, RNPEP, RPS6KC1, RRP15, RUMY1, RYR2, SCCPDH, SDCCAG8, SDE2, SERTAD4, SH3BP5L, SHISA4, SIPA1L2, SLC26A9, SLC30A1, SLC30A10, SLC35F3, SLC41A1, SLC45A3, SLC60A1, SMYD2, SMYD3, SNAP47, SNRPE, SOX13, SPATA17, SPATA45, SPMIP3, SPRTN, SRGAP2, SRP9, STUM, SUSD4, SYT14, SYT2, TAF1A, TAF5L, TARBP1, TATDN3, TBCE, TFB2M, TGFB2, TIMM17A, TLR5, TMCC2, TMEM183A, TMEM63A, TMEM81, TMEM9, TNNI1, TNNT2, TOMM20, TP53BP2, TRAF3IP3, TRAF5, TRIM11, TRIM17, TRIM58, TRIM67, TSNAX, TTC13, UBE2T, URB2, USH2A, UTP25, VASH2, VN1R5, WDR26, WDR64, WNT3A, WNT9A, YOD1, ZBED6, ZBTB18, ZC3H11A, ZNF124, ZNF281, ZNF496, ZNF669, ZNF670, ZNF672, ZNF678, ZNF692, ZNF695, ZP4
Column: 41588_2023_1640_MOESM4_ESM.xlsx-Supplementary_Table_9-Unnamed_28

Genes (17): ADAMTS15, ADAMTS8, APLP2, ARHGAP32, BARX2, ETS1, FLI1, KCNJ1, KCNJ5, NFRKB, NTM, PRDM10, SNX19, ST14, TMEM45B, TP53AIP1, ZBTB44
Column: 41588_2023_1640_MOESM4_ESM.xlsx-Supplementary_Table_9-Unnamed_30

Genes (217): ABCC5, ABCF3, ACAP2, ACTL6A, ACTRT3, ADIPOQ, AHSG, ALG3, AP2M1, APOD, ARHGEF26, ARL14, ATP11B, ATP13A3, ATP13A4, ATP13A5, B3GALNT1, B3GNT5, BCHE, BCL6, BDH1, C3orf70, C3orf80, CAMK2N2, CCDC39, CCDC50, CCNL1, CEP19, CHRD, CLCN2, CLDN1, CLDN11, CLDN16, CPN2, CRYGS, DCUN1D1, DGKG, DHX36, DLG1, DNAJB11, DNAJC19, DRC9, DVL3, DYNLT2B, ECE2, ECT2, EHHADH, EIF2B5, EIF4A2, EIF4G1, EIF5A2, EPHB3, ETV5, FAM131A, FAM43A, FBXO45, FETUB, FGF12, FNDC3B, FXR1, FYTTD1, GFM1, GHSR, GMNC, GMPS, GNB4, GOLIM4, GP5, GPR149, GPR160, HES1, HRG, HTR3C, HTR3D, HTR3E, IFT80, IGF2BP2, IL12A, IL1RAP, IQCJ, IQCJ-SCHIP1, KCNAB1, KCNMB2, KCNMB3, KLHL24, KLHL6, KNG1, KPNA4, LAMP3, LEKR1, LIPH, LMLN, LPP, LRCH3, LRRC15, LRRC31, LRRC34, LRRIQ4, LSG1, LXN, MAGEF1, MAP3K13, MAP6D1, MASP1, MB21D2, MBNL1, MCCC1, MCF2L2, MECOM, MELTF, MFN1, MFSD1, MISO1, MLF1, MME, MRPL47, MUC20, MUC4, MYNN, NAALADL2, NCBP2, NCEH1, NDUFB5, NLGN1, NMD3, NRROS, OPA1, OSTN, OTOL1, P2RY1, P3H2, PAK2, PARL, PCYT1A, PDCD10, PEX5L, PHC3, PIGX, PIGZ, PIK3CA, PLAAT1, PLCH1, PLD1, POLR2H, PPM1L, PPP1R2, PRKCI, PSMD2, PTX3, PYDC2, RAP2B, RARRES1, RFC4, RNF168, RPL22L1, RPL35A, RPL39L, RSRC1, RTP1, RTP2, RTP4, RUBCN, SAMD7, SCHIP1, SEC62, SENP2, SENP5, SERPINI1, SERPINI2, SHOX2, SI, SKIL, SLC2A2, SLC33A1, SLC51A, SLC7A14, SLITRK3, SMC4, SMCO1, SOX2, SPATA16, SPTSSB, SSR3, SST, ST6GAL1, TBCCD1, TBL1XR1, TFRC, THPO, TIPARP, TM4SF19, TMEM207, TMEM212, TMEM41A, TMEM44, TNFSF10, TNIK, TNK2, TP63, TPRG1, TRA2B, TRIM59, TTC14, UBXN7, USP13, UTS2B, VEPH1, VPS8, VWA5B2, WDR49, WDR53, XXYLT1, YEATS2, ZBBX, ZDHHC19, ZMAT3, ZNF639
Column: 41588_2023_1640_MOESM4_ESM.xlsx-Supplementary_Table_9-Unnamed_31

Genes (271): AANAT, ABCA10, ABCA5, ABCA6, ABCA8, ABCA9, ACE, ACOX1, ACTG1, AFMID, ALYREF, AMZ2, ANAPC11, APOH, APPBP2, ARHGDIA, ARL16, ARMC7, ARSG, ASPSCR1, ATP5PD, AXIN2, BAHCC1, BAIAP2, BCAS3, BIRC5, BPTF, BRIP1, BTBD17, C17orf58, C1QTNF1, CACNG1, CACNG4, CACNG5, CANT1, CARD14, CASKIN2, CBX2, CBX4, CBX8, CCDC137, CCDC40, CCDC47, CCDC57, CD300A, CD300C, CD300E, CD300LB, CD300LD, CD300LF, CD7, CD79B, CDC42EP4, CDK3, CDR2L, CEP112, CEP95, CHCT1, CHMP6, COG1, CPSF4L, CSH1, CSH2, CSHL1, CSNK1D, CYB561, CYBC1, CYGB, CYTH1, DCAF7, DCXR, DDX42, DDX5, DNAH17, DNAI2, DUS1L, EFCAB3, EIF4A3, ENDOV, ENGASE, ENPP7, ERLN, ERN1, EVPL, EXOC7, FAAP100, FADS6, FAM20A, FASN, FBF1, FDXR, FN3K, FN3KRP, FOXJ1, FOXK2, FSCN2, FTSJ3, GAA, GALK1, GALR2, GCGR, GGA3, GH1, GH2, GNA13, GPR142, GPRC5C, GPS1, GRB2, GRIN2C, H3-3B, HELZ, HEXD, HGS, HID1, ICAM2, IL40, INTS2, ITGB4, JMJD6, JPT1, KCNH6, KCNJ16, KCNJ2, KCTD2, KIF19, KPNA2, LGALS3BP, LIMD2, LLGL2, LMTK1, LRRC37A3, LRRC45, MAFG, MAP2K6, MAP3K3, MARCHF10, MCRIP1, MED13, METRNL, METTL23, METTL2A, MFSD11, MGAT5B, MIF4GD, MILR1, MRC2, MRPL12, MRPL38, MRPL58, MRPS7, MTNAP1, MXRA7, MYADML2, MYO15B, NACA2, NARF, NAT9, NDUFAF8, NHERF1, NOL11, NOTUM, NPB, NPLOC4, NPTX1, NT5C, NUP85, OGFOD3, OTOP2, OTOP3, OXLD1, P4HB, PCYT2, PDE6G, PECAM1, PGS1, PITPNC1, POLG2, PPM1D, PPP1R27, PRCD, PRKAR1A, PRKCA, PRPSAP1, PRR29, PSMC5, PSMD12, PVALEF, PYCR1, QRICH2, QTGAL, RAB37, RAB40B, RAC3, RBFOX3, RECQL5, RFNG, RGS9, RHBDF2, RNF157, RNF213, RPL38, RPTOR, SAP30BP, SCN4A, SDK2, SEC14L1, SECTM1, SEPTIN9, SGSH, SIRT7, SLC16A3, SLC16A5, SLC16A6, SLC25A10, SLC25A19, SLC26A11, SLC38A10, SLC38A12, SLC39A11, SMARCD2, SMIM5, SMURF2, SOCS3, SOX9, SPHK1, SRP68, SRSF2, SSTR2, ST6GALNAC1, ST6GALNAC2, STRADA, SUMO2, SYNGR2, TACO1, TANC2, TBC1D16, TBCD, TBX2, TBX4, TEN1, TEPSIN, TEX19, TEX2, TIMP2, TK1, TLK2, TMC6, TMC8, TMEM235, TMEM94, TNRC6C, TRIM47, TRIM65, TSEN54, TSPAN10, TTYH2, UBALD2, UBE2O, UNC13D, UNK, USH1G, USP32, USP36, UTS2R, VCF1, WBP2, WDR45B, WIPI1, ZACN, ZNF750
Column: 41588_2023_1640_MOESM4_ESM.xlsx-Supplementary_Table_9-Unnamed_32

Genes (38): ABCC4, CLDN10, CLYBL, DCT, DNAJC3, DOCK9, DZIP1, FARP1, FGF14, GGACT, GPC5, GPC6, GPR18, GPR180, GPR183, HS6ST3, IPO5, ITGBL1, MBNL2, NALCN, OXGR1, PCCA, RAP2A, RNF113B, SLC15A1, SLITRK1, SLITRK5, SLITRK6, SOX21, STK24, TGDS, TM9SF2, TMTC4, TPP2, UBAC2, UGGT2, ZIC2, ZIC5
Column: 41588_2023_1640_MOESM4_ESM.xlsx-Supplementary_Table_9-Unnamed_33

Genes (32): APOA1, APOA4, APOA5, APOC3, ATP5MG, BACE1, BUD13, CD3D, CD3E, CD3G, CEP164, DSCAML1, FXYD2, FXYD6, FXYD6-FXYD2, IL10RA, JAML, KMT2A, MPZL2, MPZL3, PAFAH1B2, PCSK7, RNF214, SCN2B, SCN4B, SIDT2, SIK3, TAGLN, TMPRSS13, TMPRSS4, UBE4A, ZPR1
Column: 41588_2023_1640_MOESM4_ESM.xlsx-Supplementary_Table_9-Unnamed_34

Genes (33): ABCB1, ABCB4, ADAM22, AKAP9, ANKIB1, CDK14, CDK6, CFAP69, CLDN12, CROT, CYP51A1, DBF4, DMTF1, ELAPOR2, FAM133B, FZD1, GATAD1, GRM3, GTPBP10, KRIT1, LRRD1, MTERF1, PEX1, RBM48, RUNDC3B, SLC25A40, SRI, STEAP1, STEAP2, STEAP4, TEX47, TMEM243, ZNF804B
Column: 41588_2023_1640_MOESM4_ESM.xlsx-Supplementary_Table_9-Unnamed_35

Genes (57): ABCB8, ABCF2, ACTR3B, ACTR3C, AGAP3, ASB10, ASIC3, ATG9B, ATP6V0E2, C7orf33, CDK5, CHPF2, CRYGN, CUL1, EZH2, FASTK, GALNT11, GALNTL5, GBX1, GIMAP1, GIMAP1-GIMAP5, GIMAP2, GIMAP4, GIMAP5, GIMAP6, GIMAP7, GIMAP8, KCNH2, KMT2C, KRABD3, LOC728743, LRRC61, NOS3, NUB1, PDIA4, PRKAG2, RARRES2, REPIN1, RHEB, SLC4A2, SMARCD3, TMEM176A, TMEM176B, TMUB1, WDR86, XRCC2, ZNF212, ZNF282, ZNF398, ZNF425, ZNF467, ZNF746, ZNF775, ZNF777, ZNF783, ZNF786, ZNF862
Column: 41588_2023_1640_MOESM4_ESM.xlsx-Supplementary_Table_9-Unnamed_39

Genes (21): ASPN, BICD2, CARD19, CENPP, ECM2, FAM120A, FAM120AOS, FGD3, IARS1, IPPK, NFIL3, NINJ1, NOL8, OGN, OMD, PHF2, ROR2, SPTLC1, SUSD3, WNK2, ZNF484
Column: 41588_2023_1640_MOESM4_ESM.xlsx-Supplementary_Table_9-Unnamed_40

Genes (305): ABLIM3, ADAM19, ADRA1B, ADRB2, AFAP1L1, AFF4, ANKHD1, ANKHD1-EIF4EBP3, ANXA6, APBB3, ARAP3, ARHGAP26, ARHGEF37, ARSI, ATOX1, ATP10B, BRD8, C1QTNF2, C5orf15, C5orf24, C5orf46, C5orf52, CAMK2A, CAMLG, CATSPER3, CCDC69, CCNG1, CCNI2, CCNJL, CD14, CD74, CDC23, CDC25C, CDKL3, CDX1, CLINT1, CNOT8, CSF1R, CSF2, CSNK1A1, CTNNA1, CXCL14, CXXC5, CYFIP2, CYSTM1, DCANP1, DCTN4, DDX46, DELE1, DIAPH1, DNAJC18, DND1, DPYSL3, EBF1, ECSCR, EGR1, EIF4EBP3, ETF1, FABP6, FAM114A2, FAM13B, FAM53C, FAT2, FAXDC2, FBLL1, FBXO38, FCHSD1, FGF1, FNDC9, FSTL4, G3BP1, GABRA1, GABRA6, GABRB2, GABRG2, GALNT10, GARIN3, GDF9, GEMIN5, GFRA3, GLRA1, GM2A, GNPDA1, GPR151, GPX3, GRIA1, GRPEL2, GRXCR2, HAND1, HARS1, HARS2, HAVCR1, HAVCR2, HBEGF, HDAC3, HMGXB3, HMHB1, HMMR, HNRNPA0, HSPA4, HSPA9, HTR4, IGIP, IK, IL12B, IL13, IL17B, IL4, IL5, IL9, IRF1, IRGM, ITK, JADE2, JAKMIP2, KCTD16, KDM3B, KIF20A, KIF3A, KIF4B, KLHL3, LARP1, LARS1, LEAP2, LECT2, LRRTM2, LSM11, MACROH2A1, MAT2B, MATR3, MED7, MFAP3, MRPL22, MYOT, MYOZ3, MZB1, NDFIP1, NDST1, NDUFA2, NEUROG1, NIPAL4, NME5, NMUR2, NR3C1, NRG2, NUDCD2, P4HA2, PAIP2, PANK3, PCBD2, PCDH1, PCDH12, PCDHA1, PCDHA10, PCDHA11, PCDHA12, PCDHA13, PCDHA2, PCDHA3, PCDHA4, PCDHA5, PCDHA6, PCDHA7, PCDHA8, PCDHA9, PCDHAC1, PCDHAC2, PCDHB1, PCDHB10, PCDHB11, PCDHB12, PCDHB13, PCDHB14, PCDHB15, PCDHB16, PCDHB2, PCDHB3, PCDHB4, PCDHB5, PCDHB6, PCDHB7, PCDHB8, PCDHB9, PCDHGA1, PCDHGA10, PCDHGA11, PCDHGA12, PCDHGA2, PCDHGA3, PCDHGA4, PCDHGA5, PCDHGA6, PCDHGA7, PCDHGA8, PCDHGA9, PCDHGB1, PCDHGB2, PCDHGB3, PCDHGB4, PCDHGB5, PCDHGB6, PCDHGB7, PCDHGC3, PCDHGC4, PCDHGC5, PCYOX1L, PDE6A, PDGFRB, PDLIM4, PFDN1, PITX1, PKD2L2, PLAC8L1, POU4F3, PPARGC1B, PPP1R2B, PPP2CA, PPP2R2B, PRELID2, PROB1, PSD2, PTTG1, PURA, PWWP2A, RAD50, RARS1, RBM22, RBM27, REEP2, RELL2, RNF14, RNF145, RPS14, SAP30L, SAR1B, SCGB3A2, SEC24A, SEPTIN8, SGCD, SH3RF2, SH3TC2, SHROOM1, SIL1, SKP1, SLC22A4, SLC22A5, SLC23A1, SLC25A2, SLC25A48, SLC26A2, SLC35A4, SLC36A1, SLC36A2, SLC36A3, SLC4A9, SLC6A7, SLU7, SMAD5, SMIM3, SOWAHA, SOX30, SPARC, SPATA24, SPINK1, SPINK13, SPINK14, SPINK5, SPINK6, SPINK7, SPINK9, SPOCK1, SPRY4, SRA1, STING1, STK32A, SYNPO, TAF7, TCERG1, TCF7, TCOF1, TENM2, TGFBI, THG1L, TIFAB, TIGD6, TIMD4, TMCO6, TNIP1, TRPC7, TTC1, TXNDC15, UBE2B, UBE2D2, UBLCP1, UQCRQ, VDAC1, WDR55, WNT8A, WWC1, XTBD1, YIPF5, ZBED8, ZCCHC10, ZMAT2, ZNF300
Column: 41588_2023_1640_MOESM4_ESM.xlsx-Supplementary_Table_9-Unnamed_42

Genes (21): ACD, AGRP, ATP6V0D1, C16orf86, CARMIL2, CTCF, E2F4, ELMO3, ENKD1, FHOD1, GFOD2, HSD11B2, KCTD19, LRRC36, PARD6A, PLEKHG4, RIPOR1, SLC9A5, TMEM208, TPPP3, ZDHHC1
Column: 41588_2023_1640_MOESM4_ESM.xlsx-Supplementary_Table_9-Unnamed_45

Genes (176): ABR, ACADVL, ACAP1, AIPL1, ALOX12, ALOX15, ANKFY1, ARRB2, ASGR1, ASGR2, ASPA, ATP1B2, ATP2A3, BACC1, BCL6B, BHLHA9, C17orf100, C17orf107, C1QBP, CAMKK1, CAMTA2, CD68, CHRNB1, CHRNE, CLDN7, CLEC10A, CRK, CTDNEP1, CTNS, CXCL16, CYB5D2, DERL2, DHX33, DLG4, DOC2B, DPH1, DVL2, EIF4A1, EIF5A, ELP5, EMC6, ENO3, FBXO39, FGF11, FXR2, GABARAP, GEMIN4, GGT6, GLOD4, GLTPD2, GP1BA, GPS2, HASPIN, HIC1, INCA1, INPP5K, ITGAE, KCTD11, KIAA0753, KIF1C, LIAT1, LOC728392, MED11, MED31, METTL16, MINK1, MIS12, MNT, MPDU1, MRM3, MYBBP1A, MYO1C, NCBP3, NEURL4, NLGN2, NLRP1, NUP88, NXN, OR1A1, OR1A2, OR1D2, OR1D4, OR1D5, OR1E1, OR1E2, OR1G1, OR3A1, OR3A2, OR3A3, OVCA2, P2RX1, P2RX5, PAFAH1B1, PELP1, PFN1, PHF23, PIMREG, PITPNA, PITPNM3, PLD2, PLSCR3, POLR2A, PRPF8, PSMB6, RABEP1, RAP1GAP2, RFLNB, RILP, RNASEK, RNF167, RPA1, RPAIN, RPH3AL, RTN4RL1, SAT2, SCARF1, SCIMP, SENP3, SERPINF1, SERPINF2, SGSM2, SHBG, SHPK, SLC13A5, SLC16A11, SLC16A13, SLC25A11, SLC2A4, SLC35G6, SLC43A2, SLC52A1, SMG6, SMTNL2, SMYD4, SOX15, SPAG7, SPATA22, SPEM1, SPEM2, SPNS2, SPNS3, SRR, TAX1BP3, TEKT1, TIMM22, TLCD2, TLCD3A, TM4SF5, TMEM102, TMEM256, TMEM95, TNFSF12, TNFSF12-TNFSF13, TNFSF13, TNK1, TP53, TRARG1, TRPV1, TRPV3, TSR1, TXNDC17, UBE2G1, USP6, VMO1, VPS53, WDR81, WSCD1, XAF1, YBX2, YWHAE, ZBTB4, ZFP3, ZMYND15, ZNF232, ZNF594, ZZEF1
Column: 41588_2023_1640_MOESM4_ESM.xlsx-Supplementary_Table_9-Unnamed_46

Genes (113): ABCB5, ACTB, ADAP1, AGMO, AGR2, AGR3, AHR, AIMP2, AMZ1, ANKMY2, AP5Z1, ARL4A, BRAT1, BZW2, C1GALT1, CARD11, CCZ1, CCZ1B, CDCA7L, CHLSN, CHST12, COL28A1, COX19, COXFA4, CRPPA, CYP2W1, CYTH3, DAGLB, DGKB, DNAAF5, DNAH11, EIF2AK1, EIF3B, ELFN1, ETV1, FAM20C, FBXL18, FERD3L, FOXK1, FSCN1, GET4, GLCCI1, GNA12, GPER1, GPR146, GRID2IP, HDAC9, HYCC1, ICA1, IL6, INTS1, INTS15, IQCE, ITGB8, KDELR2, KLHL7, LFNG, LRRC72, MACC1, MAD1L1, MAFK, MEOX2, MICALL2, MIOS, MMD2, MRM2, NUDT1, NXPH1, OCM, PAPOLB, PDGFA, PHF14, PMS2, POLR1F, PRKAR1B, PRPS1L1, PSMG3, RAC1, RADIL, RAPGEF5, RBAK, RBAK-RBAKDN, RNF216, RPA3, RSPH10B, RSPH10B2, SCIN, SDK1, SLC29A4, SNX13, SNX8, SOSTDC1, SP4, SP8, STEAP1B, SUN1, THSD7A, TMEM106B, TMEM184A, TMEM196, TNRC18, TOMM7, TSPAN13, TTYH3, TWIST1, UNCX, USP42, VWDE, WIPI2, ZDHHC4, ZFAND2A, ZNF12, ZNF853
Column: 41588_2023_1640_MOESM4_ESM.xlsx-Supplementary_Table_9-Unnamed_50

Genes (58): ACBD7, ARL5B, ATP5F1C, BEND7, C1QL3, CACNB2, CAMK1D, CCDC3, CDC123, CDNF, CELF2, CUBN, DCLRE1C, DHTKD1, ECHDC3, FAM107B, FAM171A1, FRMD4A, GATA3, HACD1, HSPA14, ITGA8, ITIH2, ITIH5, KIN, MCM10, MEIG1, MINDY3, MLLT10, MRC1, NEBL, NMT2, NSUN6, NUDT5, OLAH, OPTN, PHYH, PLXDC2, PROSER2, PRPF18, PTER, RPP38, RSU1, SEC61A2, SEPHS1, SFMBT2, SKIDA1, SLC39A12, ST8SIA6, STAM, SUV39H2, TAF3, TMEM236, TRDMT1, UCMA, UPF2, USP6NL, VIM
Column: 41588_2023_1640_MOESM4_ESM.xlsx-Supplementary_Table_9-Unnamed_51

Genes (142): ACIN1, ADAMTS7, AFDN, ARID1A, ASXL1, ASXL2, ATF7IP, ATRX, BCL11B, BCOR, BCORL1, BRAF, CBFA2T2, CBFA2T3, CBFB, CBL, CCDC28A, CCND1, CCND2, CCND3, CDK6, CDKN1B, CDKN1C, CEBPA, CHD4, CHEK2, CREBBP, CSF1R, CSF3R, CTCF, DDX3X, DEK, DHX15, DNM2, DNMT3A, EED, ELL, EP300, ERG, ETV6, EWSR1, EZH2, FBXW7, FEV, FLCN, FLT3, FUS, GATA1, GATA2, GIGYF2, GLIS2, GNB1, H3-3A, HAUS1, HDAC7, HNRNPH1, HNRNPK, HOXA10, HOXA11, HOXA7, HOXD10, HOXD13, HRAS, IDH1, IDH2, IKZF1, JAK1, JAK2, JAK3, KAT6A, KDM5A, KDM6A, KIT, KLF4, KMT2A, KMT2C, KMT2D, KRAS, LZTR1, MECOM, MGA, MLLT1, MLLT10, MLLT11, MLLT3, MLLT6, MPL, MRTFA, MYB, MYC, MYCN, MYH11, NCOR1, NF1, NOTCH1, NPM1, NRAS, NSD1, NUP214, NUP98, PHF6, PHIP, PICALM, PIK3CA, PIK3R1, PML, PTPN11, RAD21, RAP1GDS1, RARA, RB1, RBM15, RIT1, RUNX1, RUNX1T1, SEPTIN6, SETD2, SF3B1, SMARCB1, SMC1A, SMC3, SOS1, SPI1, SRCAP, SRSF2, STAG2, STAT5B, SUZ12, TCF3, TEP1, TET2, TP53, U2AF1, UBTF, USP42, USP9X, WNK1, WT1, ZBTB7A, ZFP36L2, ZNF687, ZRSR2
Column: 41588_2023_1640_MOESM4_ESM.xlsx-Supplementary_Table_10-Unnamed_4

Paper: PMC10864188 (part 1 of 3)
